Gene lists read by software from the paper's tables and supplementary files (Rummagene). Names were converted to human gene symbols, whatever the organism studied; row order is not kept.

Genes (19): BIRC5, CAPN2, CASP10, CASP6, CASP7, CASP9, CTSF, ENDOG, FAS, ITPR3, LMNB2, MAPK3, PARP1, PIK3R3, TNFRSF10B, TNFSF10, TUBA1A, TUBA1B, XIAP
Column: 13046_2024_2981_MOESM1_ESM.docx-6-Gene_symbol

Genes (19): CCNA2, CDC45, CDK6, CDKN1B, E2F1, E2F2, ESPL1, GSK3B, MCM2, MCM5, MCM6, MCM7, MDM2, MYC, PKMYT1, PRKDC, PTTG1, SMAD3, TGFB2
Column: 13046_2024_2981_MOESM1_ESM.docx-7-Gene_symbol

Genes (19): CAPN2, CCNA2, CDK6, E2F1, E2F2, EIF4EBP1, FOXM1, FOXO3, MAPK3, MDM2, MYBL2, MYC, PIK3R3, PPP3CA, SMAD3, TGFB2, TGFBR2, TRPM7, ZFP36L1
Column: 13046_2024_2981_MOESM1_ESM.docx-8-Gene_symbol

Genes (19): CAPN2, COL4A5, COL9A1, DOCK1, EGFR, FLT4, GSK3B, ITGA2, ITGA9, ITGAV, ITGB4, LAMA4, LAMB1, LAMC1, PDGFRB, PIK3R3, RELN, VCL, VEGFB
Column: 13046_2024_2981_MOESM1_ESM.docx-9-Gene_symbol

Genes (19): CDK6, CDKN1B, COL4A5, EFNA3, EGFR, EIF4EBP1, ERBB3, FGFR4, FLT4, ITGA2, ITGA9, ITGAV, KIT, LAMA4, MDM2, MYC, PDGFRB, PKN3, RELN
Column: 13046_2024_2981_MOESM1_ESM.docx-10-Gene_symbol

Genes (18): AKT1, ARAF, CDKN1B, EGFR, FOXO3, MAPK3, MDM2, PCK2, PIK3R3, PLK1, PRKAB1, PRKAB2, SMAD3, STAT3, STK4, TGFB2, TGFBR2, TNFSF10
Column: 13046_2024_2981_MOESM1_ESM.docx-11-Gene_symbol

Genes (20): ARRB2, CACNG4, EFNA3, EFNA5, EGFR, ERBB3, FAS, FGFR4, FLT4, KIT, MEF2C, MYC, PDGFRB, PLA2G4C, RASA1, RASGRP2, STK4, TGFB2, TGFBR2, VEGFB
Column: 13046_2024_2981_MOESM1_ESM.docx-12-Gene_symbol

Genes (20): AIFM2, ATR, CASP9, CCNB1, CCNB2, CDK6, CDKN1A, EI24, FAS, GTSE1, MDM2, MDM4, PERP, PPM1D, RRM2B, SESN1, THBS1, TNFRSF10B, TP53I3, ZMAT3
Column: 13046_2024_2981_MOESM1_ESM.docx-13-Gene_symbol

Paper: PMC10895844
